Gene lists read by software from the paper's tables and supplementary files (Rummagene). Names were converted to human gene symbols, whatever the organism studied; row order is not kept.

Genes (6): C2, C3, C4A, C5, PSMD1, RPS5
Column: 9818073.f1.docx-5-Sample; 9818073.f1.docx-6-Sample
Caption: Figure S1: violin plot showing abundance of total bacteria and fungi and ratio of bacteria to fungi (B/F) in disease conducive (C) and suppressive (S) soils determined by qPCR. The p values in the plot were calculated based on Wilcoxon test and corrected by FDR. Figure S2: the rarefaction curves for whole bacterial and fungal communities in disease conducive (C) and suppressive (S) soils. C1-18 with pink color represent subsamples for conducive soil collected from site 1 to site 6 while S1-18 with cyan color represent subsamples for suppressive soil collected from site 1 to site 6. Figure S3: violin plot showing Shannon index of core bacterial and fungal communities in disease-conducive (C) and -suppressive (S) soils. Figure S4: stacked bar chart depicting the distribution of dominant phyla in core bacterial and fungal communities. C1-18 represent subsamples for conducive soil collected from site 1 to site 6 while S1-18 represent subsamples for suppressive soil collected from site 1 to site 6. Figure S5: violin plot showing relative abundance of five key genera which were significantly enriched in disease-suppressive soils among Myxococcales, Pseudomonadales, and Xanthomonadales. The p values in the plot were calculated based on Wilcoxon test and corrected by FDR. Table S1: field site information and soil chemical properties of sampled soils. C and S indicate that the soil samples were collected from orchards conducive or suppressive to banana Fusarium wilt, respectively. Symbol ∗ presents a significant difference for mean value of each soil chemical property observed between all conducive and suppressive soils based on corrected Wilcoxon test. TON represents content of soil total nitrogen, TOC represents content of soil total carbon, NH4+-N indicates content of soil ammonium nitrogen, NO3−-N represents content of soil nitrate nitrogen, EC represents soil electrical conductivity, AP represents content of soil available phosphorus, AK represents content of soil available potassium, and C/N represents ratio of soil total carbon to total nitrogen. Table S2: general information of sequencing data used for final analysis after basic quality control for whole and core microbiomes. Table S3: PERMANOVA results for whole and core bacterial and fungal community structures at the OTU level. p values were calculated based on 999 permutations (lowest p value possible is 0.001). Site means location of sampled soils, and suppression ability indicates the soils conducive or suppressive to banana Fusarium wilt. Table S4: relative abundance of phylum for core bacterial and fungal community in disease-conducive (C) and -suppressive (S) soils. Table S5: relative abundance of dominate orders within Proteobacteria for the core bacterial community in disease-conducive (C) and -suppressive (S) soils. Table S6: overview of sequences of shotgun-metagenome datasets representing each soil sample. Table S7: overview of genes catalog assembly to open reading frames (ORFs) (Su [...]

Paper: PMC9513836
